Paper: PMC10131527
Source: Rummagene, which extracts columns of genes from supplementary tables. Genes are given as human symbols even where the study used another organism, and not in the table's order.

Column: 12943_2023_Article_1776.nxml--Unnamed_1
Genes (11): CCR9, CD274, CNIH4, DPYSL2, EPCAM, HEPACAM, ISG15, MITF, MLANA, NDUFS2, TMEM161A
